Source: Rummagene, which extracts columns of genes from supplementary tables. Genes are given as human symbols even where the study used another organism, and not in the table's order.

Genes (5): CCL2, IL6, CXCL10, VEGFA, IL10
Column: fmed-08-783178.nxml--Unnamed_0
Caption: A significant difference was observed among the three CNV size groups (p = 0.043, **Table 5**)  Differences in cytokine concentrations (pg/mL) in groups of different vessel size (mm2)VEGFIL-6IL-8IL-10IP-10MCP-1

Paper: PMC8725795
